Paper: PMC3663145
Gene lists read by software from the paper's tables and supplementary files (Rummagene). Names were converted to human gene symbols, whatever the organism studied; row order is not kept.

Column: v1.xml-Table_IV-CCNproteins; v1.xml-Table_V-CCN
Genes (6): CCN1 CCN2 CCN3 CCN4 CCN5 CCN6
